Paper: PMC10212979 (part 1 of 5)
Gene lists read by software from the paper's tables and supplementary files (Rummagene). Names were converted to human gene symbols, whatever the organism studied; row order is not kept.

Column: main.nxml--Gene_names
Caption: 2.56-, 2.38-, 2.22-, 2.22- and 1.96-fold higher than those in ulcerative colitis samples, respectively (**Table 2**)  Protein validation of key genes contributing to intestinal mucosal barrier recovery using the in-depth proteinsSLC26A2HEL-S-134P; SELENBP1AQP8PADI2FAM162AHSD17B2SULT1A1; hCG_1993905TSTACADS
Genes (7): ACADS, AQP8, FAM162A, HSD17B2, PADI2, SLC26A2, TST

Column: mmc12.xlsx-Antibodies_used_in_this_study-Antibodies
Caption: System. Antibody information and the greyscale values of western blot images are provided in **Table S11**  Table S11. Antibody information and the greyscale values of western blot images, related to Figures 4 and S6 and STAR Methods
Genes (10): ACADS, AQP8, FAM162A, GAPDH, HSD17B2, PADI2, SELENBP1, SLC26A2, SULT1A1, TNNC2

Column: mmc2.xlsx-GSE95437-DEGs_of_GSE95437_logFC_upregulation_in_remission_samples
Caption: identify a set of Differentially Expressed Genes (DEGs) from each dataset (Figure 1A and **Table S1**)  Table S1. Differentially expressed genes (DEGs) in each dataset, related to Figure 1
Genes (1895): A1CF, AAMDC, AARS1, ABAT, ABCA12, ABCA8, ABCC3, ABCC9, ABCD3, ABCG5, ABHD17C, ABL1, ACAA1, ACADS, ACADVL, ACAP1, ACAT1, ACKR1, ACKR3, ACOT11, ACOT8, ACOX1, ACOX2, ACP3, ACSF2, ACTN1, ACVR1B, ACVR2A, ADA, ADAM12, ADAM17, ADAM9, ADAMDEC1, ADAMTS10, ADAMTS12, ADAMTS2, ADAMTS6, ADAMTS7, ADARB1, ADCK2, ADCY6, ADCY7, ADD3, ADGRA3, ADGRB2, ADGRE3, ADGRF1, ADGRF5, ADGRG3, ADGRG5, ADGRG6, ADGRL1, ADGRL4, ADH1C, ADI1, ADIRF, ADM, AFG3L2, AGBL5, AGFG2, AGO1, AGPAT4, AGPAT5, AGXT, AHSA1, AIFM3, AIM2, AK3, AKAP1, AKR1B10, AKR7A2, ALAD, ALDH18A1, ALDH1A2, ALDH1L2, ALDOB, ALKAL2, ALOX5, ALPK2, ALPL, ANGPT2, ANK1, ANKDD1B, ANKH, ANKMY2, ANKRD13D, ANKRD40, ANKRD44, ANKRD9, ANO2, ANO9, ANXA1, ANXA3, ANXA6, AP1AR, AP1M2, AP4E1, APBA2, APBB1IP, APH1A, APIP, APLNR, APLP2, APOBEC3B, APOBEC3G, APOL1, APOL2, APOL3, APOL6, APOLD1, APPL1, AQP11, AQP8, AREL1, ARHGAP15, ARHGAP21, ARHGAP23, ARHGAP24, ARHGAP25, ARHGAP29, ARHGAP30, ARHGAP35, ARHGAP44, ARHGAP9, ARHGDIB, ARHGEF16, ARHGEF17, ARHGEF3, ARHGEF6, ARL3, ARL5A, ARMC7, ARMCX2, ARPIN-AP3S2, ART3, ASAH1, ASB13, ASH2L, ASRGL1, ASS1, ATAD2, ATF3, ATF7IP2, ATG4D, ATM, ATP10D, ATP2B1, ATP2C1, ATP5F1A, ATP5F1B, ATP9B, ATPAF1, ATXN1, ATXN7L3B, B3GALT5, B3GNT8, B9D1, BACE1, BACE2, BAG2, BAHD1, BAIAP2L2, BAIAP3, BANK1, BATF, BBX, BCAT2, BCL2L1, BCL9L, BDH1, BEST2, BEST4, BFSP2, BGN, BHLHA15, BHLHE40, BICDL2, BIRC3, BKGD, BLCAP, BLVRA, BLVRB, BMAL2, BMP3, BNC2, BRAP, BRF1, BRPF3, BRSK1, BSG, BTBD1, BTBD2, BTBD6, BTD, BTK, BTN2A2, BTN3A1, BTN3A3, BZW2, C15orf61, C19orf25, C19orf38, C1RL, C1orf226, C2CD4A, C3, C4BPA, C4BPB, C9orf40, CA1, CA12, CA2, CA7, CACFD1, CACNA1C, CACNA1E, CACNB4, CADM1, CALCOCO2, CALM1, CAMK2N1, CAMKK1, CAMSAP3, CAPN12, CAPN15, CAPN2, CAPN5, CAPN6, CARD11, CARD14, CARD6, CARD8, CASD1, CASP1, CASP10, CASP4, CASP5, CASP8, CASS4, CATSPERB, CAV1, CBFA2T3, CBLC, CBR3, CC2D1A, CCDC134, CCDC141, CCDC3, CCDC69, CCL19, CCL20, CCL21, CCN4, CCNG1, CCNJL, CCR3, CD164, CD19, CD1C, CD1D, CD1E, CD22, CD247, CD27, CD300A, CD300LF, CD34, CD36, CD38, CD55, CD70, CD72, CD82, CD9, CDC25B, CDC42BPG, CDC42EP4, CDC45, CDC7, CDH1, CDH11, CDH3, CDH5, CDHR1, CDHR5, CDIPT, CDK14, CDK16, CDK18, CDK20, CDK5RAP2, CDKL5, CDKN1B, CDKN2B, CDR2, CDR2L, CDS1, CDX1, CEACAM21, CEACAM4, CENPV, CEP112, CEP128, CEP135, CEP19, CES2, CETP, CFAP119, CFAP36, CFD, CFDP1, CFI, CFLAR, CGAS, CGREF1, CHAD, CHAF1A, CHCHD10, CHDH, CHI3L1, CHI3L2, CHKA, CHN1, CHPT1, CHRDL2, CHRNA1, CHST11, CHST15, CHST2, CIAO2B, CIITA, CISD3, CITED2, CKB, CLCN4, CLDN12, CLDN14, CLDN2, CLDN23, CLDN3, CLDN8, CLEC17A, CLEC1A, CLEC4A, CLEC4E, CLEC7A, CLIP2, CLMB, CLMN, CLNK, CLSTN3, CLUH, CMBL, CMIP, CMTM4, CMTM7, CNIH4, CNNM2, CNNM4, CNOT1, CNPPD1, CNTFR, CNTLN, CNTN3, CNTN4, COA3, COA7, COG2, COL23A1, COL4A1, COL4A3, COL5A3, COL7A1, COL8A1, COQ2, CORO1A, COX10, COX4I1, COX5A, COX5B, COX6C, COXFA4L3, CPA6, CPEB4, CPM, CPNE2, CPT1A, CPT1C, CPTP, CPXM1, CR1, CR2, CRKL, CS, CSF3R, CSGALNACT1, CSRNP1, CTDSPL, CTHRC1, CTLA4, CTSA, CTSH, CTSK, CTSV, CWH43, CXCL1, CXCL13, CXCL2, CXCL3, CXCL6, CXCL8, CXCR1, CXCR2, CYP2J2, CYP2S1, CYP4F12, CYP4X1, CYP7B1, CYRIA, CYRIB, CYTIP, CYYR1, DAGLA, DALRD3, DAPP1, DAZAP2, DCC, DCLK1, DCXR, DDAH1, DDB2, DEF6, DEF8, DEFB1, DENND2D, DENND3, DEPDC7, DERL3, DGCR2, DGKG, DHRS1, DHX58, DIPK2B, DISC1, DKK2, DMAC2, DMBT1, DNAAF2, DNAAF5, DNAJA2, DNAJA3, DNAJB6, DNAJB9, DNAJC10, DNAJC11, DNER, DNM2, DNM3, DOC2B, DOCK11, DOCK2, DOCK4, DOCK8, DOCK9, DOK2, DOK3, DPEP1, DPP4, DPY19L1, DPY30, DPYSL3, DSC2, DSN1, DTNB, DTX4, DUOX1, DUOX2, DUOXA1, DUOXA2, DUS2, DUSP10, DUSP18, DUSP22, DYNC2H1, DYSF, DZIP1L, EAF2, EBF1, ECH1, ECHDC2, ECI1, ECSCR, EDC4, EDIL3, EDN1, EDN3, EDNRA, EEA1, EEF2, EFCAB14, EFCAB5, EFHC1, EGFL6, EGR2, EHD3, EIF3K, EIF3L, EIF4EBP2, ELL2, ELMO1, ELMO3, ELOVL5, ELP3, ELP5, ENDOD1, ENDOG, ENHO, ENO2, ENOX1, ENPP2, ENTPD1, ENTPD3, EOGT, EPB41L4A, EPB41L4B, EPHB1, EPHX1, EPHX2, EPN1, EPS8L2, ERAL1, ERBB2, ERG, ERI3, ERLEC1, ERN2, ERO1B, ERRFI1, ESR1, ESRRA, ETFA, ETFDH, ETHE1, ETV7, EVC2, EVL, EXOC2, EXOC6, EXOC7, EXOSC5, EXPH5, FAAH, FABP1, FADS1, FADS2, FAHD2A, FAIM2, FAM110B, FAM13C, FAM162A, FAM167A, FAM167B, FAM171A1, FAM177B, FAM219A, FAM3B, FAM47E, FAM78A, FAP, FAR1, FAT4, FBN1, FBRSL1, FBXL8, FBXO16, FBXO2, FBXO44, FBXW7, FCGR3A, FCGR3B, FCHSD2, FCN1, FCRL3, FCRL5, FDCSP, FDX1, FEZ1, FFAR2, FGD3, FGFR1OP2, FGFR3, FGR, FHIP2A, FIBIN, FILIP1, FKBP1A, FLI1, FLII, FLNB, FLRT2, FLT4, FMNL3, FMO5, FN3K, FN3KRP, FNDC3A, FNDC3B, FNIP2, FOLH1, FOS, FOSB, FOXA1, FOXD2, FOXP3, FPR1, FRAT2, FRK, FRY, FRZB, FSCN1, FSTL1, FTH1, FUCA1, FUT8, FXYD3, FYB1, FYCO1, FZD1, FZD5, GAB3, GABRP, GAL3ST1, GAL3ST4, GALNT10, GALNT12, GALNT14, GALNT2, GALNTL6, GAPT, GAREM2, GATA6, GBP1, GBP2, GBP4, GBP5, GEMIN4, GFOD2, GFUS, GHR, GID8, GIMAP2, GIMAP4, GIMAP8, GIPC1, GIT1, GJA4, GJA5, GJB1, GLB1L2, GLCCI1, GLDC, GLIPR1, GLP2R, GLRX, GLTP, GLYATL1, GMNN, GMPR, GNA11, GNA15, GNAL, GNG4, GOLPH3L, GOLT1A, GON7, GPBP1L1, GPC2, GPC6, GPCPD1, GPR155, GPR176, GPR25, GPR39, GPRC5B, GPX4, GPX8, GRAMD2A, GRAMD4, GREM1, GRHL1, GRHL3, GRIP2, GRK3, GRK5, GRTP1, GSDME, GSTZ1, GTF3C2, GUCA2B, GUCY1A1, GUCY1B1, GUSB, GXYLT2, H2AC15, HACL2, HADH, HADHA, HADHB, HAVCR1, HBEGF, HCLS1, HDAC7, HDAC9, HDHD3, HDHD5, HECTD3, HEG1, HEPACAM2, HEXB, HEXIM1, HHEX, HIF1A, HIGD1A, HIP1, HIVEP2, HK2, HM13, HMCN2, HMGCL, HMGCS2, HMOX1, HNF1B, HNMT, HOOK1, HOOK3, HOXA13, HOXA3, HOXB2, HPN, HPS5, HR, HRC, HRK, HS3ST3A1, HSBP1L1, HSD11B1, HSD11B2, HSD17B11, HSD17B2, HSPA12B, HSPA13, HSPB8, HYI, HYLS1, ICOS, ID3, IDH3B, IDO1, IDO2, IFFO1, IFIT3, IFNAR2, IFT57, IGDCC4, IGFBP5, IGSF3, IGSF8, IGSF9, IHH, IKBIP, IKZF2, IKZF4, IL12RB1, IL16, IL17RB, IL17REL, IL1B, IL1R2, IL21R, IL23A, IL40, IL5RA, IL6, ILDR1, IMMP1L, IMPA2, INMT, INPP4B, INPP5D, INSC, INSR, INTS11, INTS15, IP6K2, IPCEF1, IQSEC1, IQSEC3, IRAG1, IRAK3, IRF1, IRF2BP2, IRF4, IRF6, ISG20, ITGAX, ITGB2, ITGB5, ITPKA, ITPKC, ITPR1, IVD, JAK2, JAK3, JAKMIP1, JAKMIP2, JAZF1, JPH2, JUND, KANSL3, KBTBD11, KBTBD2, KCNA2, KCNAB1, KCNAB2, KCND3, KCNE3, KCNG1, KCNJ15, KCNJ2, KCNN3, KCTD1, KDELR3, KDF1, KIAA1755, KIAA2013, KIF12, KIF19, KIF1C, KIF26B, KIF3A, KIF5B, KIZ, KLF5, KLF7, KLHL12, KLHL14, KLHL3, KLHL36, KLHL6, KLK1, KLK10, KLK12, KLK4, KLRG1, KMO, KMT2B, KREMEN1, KRT7, KRTCAP3, KTN1, KYNU, LAMA1, LAMP3, LAMP5, LATS2, LAX1, LBH, LCMT1, LCN2, LCP1, LCP2, LDB2, LDHD, LDLRAD2, LEF1, LEMD1, LENG1, LEPR, LETM1, LFNG, LGALS3BP, LGALS4, LGALS9, LGALSL, LGMN, LHFPL6, LILRB4, LIMCH1, LIMD2, LIMS1, LIN7A, LIN7C, LINGO1, LIPC, LIPG, LMO2, LMO4, LMTK3, LOXL1, LPCAT1, LPCAT3, LPGAT1, LPIN1, LPIN3, LRATD1, LRIF1, LRP8, LRPPRC, LRRC75A, LRRC75B, LRRK2, LRRN2, LSAMP, LSR, LTBP2, LTF, LTK, LUM, LYL1, LYN, LYPD1, LYPD5, LYSMD4, LYST, LZTFL1, MAB21L4, MACF1, MADCAM1, MAFF, MAGEH1, MAOA, MAP2K7, MAP3K12, MAP3K21, MAP3K7CL, MAP3K8, MAP4K1, MAP7, MAP9, MAPK10, MAPKAPK5, MARCKS, MARK2, MARVELD2, MATCAP2, MATN2, MAVS, MAZ, MBD6, MBOAT7, MCAT, MCEMP1, MCFD2, MCRIP1, MCRIP2, MDFI, MDH2, ME2, MED12L, MED14, MED9, MEF2C, MEIS2, MEOX2, MEP1A, MESP1, MESP2, MEST, METRN, MGAM, MGAT4A, MGAT4B, MGRN1, MGST1, MIA2, MIEF1, MIEN1, MINK1, MKNK2, MLH1, MLKL, MLXIP, MME, MMP15, MMP28, MMP7, MMP9, MMRN1, MMRN2, MNDA, MOAP1, MOB3B, MORC4, MPDZ, MPHOSPH9, MPND, MPZL2, MR1, MRM1, MRPL14, MRPL15, MRPL16, MRPL21, MRPS12, MRPS18A, MRPS22, MRPS25, MRPS30, MRPS9, MRRF, MRTFA, MSI1, MSI2, MSL3, MSN, MT1E, MT1F, MT1G, MT1H, MT1M, MTCH2, MTCL1, MTMR6, MTX2, MUC4, MVP, MYBL2, MYCBP2, MYL5, MYO10, MYO1A, MYO1D, MYO1F, MYO3B, MYO5A, MYORG, MYSM1, NADSYN1, NAE1, NAF1, NALF1, NAPA, NAT14, NAV2, NBEAL2, NBPF1, NCALD, NCBP1, NCBP2AS2, NCEH1, NCF2, NCK2, NCKAP1L, NCKIPSD, NCOA7, NDRG2, NDUFA3, NDUFA6, NDUFB7, NDUFB9, NDUFS3, NDUFV1, NDUFV3, NECTIN1, NECTIN3, NECTIN4, NELFA, NEURL1B, NEURL2, NEXN, NFE2, NFIX, NFKBIZ, NGEF, NHERF1, NHERF4, NHSL3, NIBAN3, NIPA2, NIPAL1, NIPSNAP2, NIT1, NLRC4, NLRP1, NLRP7, NNT, NOA1, NOCT, NOD2, NOL12, NOP53, NOS2, NOSIP, NOTCH3, NOX4, NPHP1, NPR1, NR2C2AP, NR2F6, NR4A2, NR5A2, NRIP1, NRROS, NTN4, NTNG1, NTNG2, NUAK1, NUAK2, NUDT9, NUGGC, NUP210, NXPE2, NXPE3, OAF, OARD1, OCRL, OLFM4, OLFML2B, OPLAH, ORAI2, OSBPL3, OSBPL8, OTOP2, OTOP3, OTUB2, OTUD1, OVOL2, OXR1, P2RX1, P2RY1, P2RY10, P2RY14, P4HTM, PABPC1, PABPC3, PACC1, PACS1, PACS2, PADI2, PAK4, PALMD, PALS1, PAPLN, PAPSS1, PAQR5, PARP16, PARP8, PARP9, PARS2, PASK, PAX5, PCDH1, PCDH17, PCED1B, PCK1, PCK2, PCSK1, PCSK1N, PCSK9, PDCD4, PDE10A, PDE1C, PDE4A, PDE4B, PDE6A, PDGFA, PDGFRB, PDHA1, PDHX, PDK1, PDK2, PDSS1, PDZK1IP1, PEAR1, PEBP1, PELI1, PEMT, PET117, PEX11A, PF4, PFKFB3, PFKL, PFN1, PGAP3, PGF, PGM1, PGM2L1, PGPEP1, PGRMC1, PGRMC2, PHACTR1, PHAF1, PHF20, PHF21A, PHF7, PHGDH, PHGR1, PHLDB2, PHLPP2, PI3, PI4KB, PIF1, PIK3AP1, PIK3CD, PIK3CG, PIK3R1, PIK3R3, PIM2, PIM3, PINK1, PIR, PITPNB, PKDCC, PKHD1L1, PKM, PKN1, PKP2, PLA1A, PLA2G2A, PLA2G2D, PLA2G4D, PLA2G4E, PLAAT3, PLCD1, PLCD3, PLCE1, PLCG2, PLD4, PLEK, PLEKHB1, PLEKHF1, PLEKHG6, PLEKHJ1, PLEKHO1, PLEKHS1, PLN, PLXNA2, PLXNC1, PML, PMM1, PMPCB, PMS2, PNOC, PNPLA3, PNPLA4, POF1B, POLQ, POLR2F, POMC, POMP, POMT1, POR, POU2AF1, PPARG, PPCDC, PPFIA3, PPIF, PPM1H, PPM1K, PPP1CC, PPP1R16B, PPP1R1B, PPP1R26, PPP1R35, PPP2R1A, PPP5C, PPP6C, PRAC2, PRADC1, PRAG1, PRAM1, PRDM1, PRDM11, PRDM15, PRDX6, PRKCB, PRKCH, PRKCSH, PRKD1, PROC, PRODH, PRR14L, PRR5, PRRX1, PRSS22, PRSS36, PSAT1, PSD4, PSMB2, PTAFR, PTGDR, PTGFRN, PTP4A3, PTPN13, PTPN21, PTPN6, PTPN7, PTPRC, PTPRE, PTPRF, PTPRM, PWP2, PXMP2, PYCR1, PYHIN1, QTRT1, RAB11B, RAB11FIP1, RAB17, RAB27A, RAB30, RAB31, RAB36, RAB40B, RAB40C, RAB8B, RABGAP1L, RAC2, RAD21L1, RAMP3, RAPGEF1, RAPGEF4, RAPGEFL1, RARB, RASD1, RASGEF1B, RASGRF1, RASGRP1, RASGRP3, RASSF5, RASSF9, RAVER2, RBP5, RBPJ, RBPMS, RCBTB1, RCSD1, REC8, RECQL, REG1A, REG1B, REG3A, REL, RELL1, RELL2, RELT, REPS1, RERG, RETREG2, RETSAT, REXO1, RFLNA, RFTN1, RGP1, RGS5, RGS7BP, RHBDD1, RHBDL1, RHOBTB2, RHOH, RHOT2, RILPL2, RIMKLA, RIMKLB, RIPK2, RIPOR2, RIPOR3, RMI2, RMND5A, RNASE1, RND1, RNF128, RNF130, RNF145, RNF152, RNF166, RNF183, RNF19A, RNF2, RNF213, RNF216, RNF24, RNF40, RNFT2, RNPEP, ROBO1, ROBO4, ROGDI, ROR2, RPIA, RPP14, RPP25, RPS23, RPS6, RPS6KA2, RTF1, RTKN, RTKN2, RTL6, RUFY4, RUNDC3B, RUNX1T1, RUVBL2, S100A10, S100A8, S100PBP, S1PR4, SAA1, SAC3D1, SACK1B, SACK1F, SAE1, SAMD11, SAMD8, SAMD9L, SAMHD1, SAMSN1, SASH3, SATB2, SBNO2, SCAF4, SCAP, SCIMP, SCN9A, SCUBE2, SDHAF1, SDK1, SEC14L1, SEC14L2, SEC22B, SEC24A, SEC24D, SEC63, SEL1L3, SELENBP1, SELL, SELP, SELPLG, SEMA3B, SEMA4A, SEMA4D, SEMA5A, SEMA5B, SEMA7A, SEPHS2, SERINC2, SERPINA1, SERPINB7, SERPINF2, SERPINI1, SESTD1, SETD9, SFMBT2, SFXN1, SGK2, SGMS1, SH2B1, SH2D3C, SH3BGRL2, SH3TC2, SHD, SHF, SHROOM1, SHTN1, SIAE, SIK1, SIPA1L2, SIRPB2, SIRPG, SIT1, SLA, SLAMF6, SLC11A1, SLC12A4, SLC12A6, SLC15A3, SLC16A1, SLC16A11, SLC16A14, SLC16A4, SLC16A9, SLC19A3, SLC1A2, SLC1A7, SLC22A23, SLC22A5, SLC25A10, SLC25A20, SLC25A23, SLC25A26, SLC25A33, SLC25A36, SLC25A37, SLC25A39, SLC25A4, SLC25A5, SLC26A2, SLC26A6, SLC27A4, SLC28A3, SLC29A1, SLC2A10, SLC2A3, SLC30A1, SLC30A10, SLC35D1, SLC35F2, SLC35G1, SLC36A1, SLC37A1, SLC38A4, SLC39A14, SLC39A5, SLC3A1, SLC41A1, SLC41A2, SLC44A1, SLC44A3, SLC4A4, SLC4A8, SLC5A1, SLC66A2, SLC67A2, SLC6A14, SLC6A16, SLC6A20, SLC6A6, SLC7A11, SLC8A1, SLC9A1, SLC9A2, SLCO4A1, SLCO5A1, SLFN12L, SLFN13, SLFN5, SLTM, SMAD7, SMAGP, SMG5, SMG6, SMOC2, SMPDL3B, SNCAIP, SNORC, SNX10, SNX13, SNX20, SNX22, SNX29, SNX30, SNX7, SOCS1, SOCS2, SOCS3, SORBS3, SORCS2, SORD, SOS2, SOX4, SP110, SP140, SPARCL1, SPART, SPATA2, SPATS2, SPCS2, SPI1, SPIB, SPINK2, SPINK4, SPINT1, SPIRE2, SPNS2, SPNS3, SPON1, SPPL2B, SPR, SRD5A3, SRGAP1, SRGAP2B, SRL, SSTR1, SSU72, ST3GAL1, ST3GAL5, ST6GALNAC5, ST8SIA4, STAP2, STARD8, STAT1, STAT3, STIM2, STK38, STMN3, STOM, STOML1, STRA6, STRADB, STRIP2, STS, STX1B, STX3, STXBP1, SUB1, SUCLG2, SULF1, SULT1A1, SULT1A2, SUPT3H, SUPV3L1, SWAP70, SYK, SYNE1, SYT11, SYTL1, TACO1, TACSTD2, TADA1, TAGAP, TAL1, TANK, TASL, TBC1D1, TBC1D12, TBC1D31, TBC1D4, TBL3, TBX1, TBXAS1, TC2N, TCEA3, TCF4, TCIM, TCIRG1, TCN1, TCTN3, TDO2, TEC, TEF, TENM4, TERF2, TESC, TEX264, TEX9, TFAP4, TFCP2L1, TFDP2, TG, TGFBRAP1, TGM2, TGOLN2, THBS2, THEM6, THEMIS2, THG1L, THNSL1, THRA, THSD7A, THY1, TIFA, TIGIT, TIMELESS, TIMP1, TINCR, TIPARP, TK1, TK2, TLCD1, TLCD4, TLDC2, TLE2, TLN2, TLR10, TM4SF5, TMBIM6, TMC4, TMC5, TMC6, TMC8, TMCO1, TMEM106A, TMEM108, TMEM115, TMEM120B, TMEM126A, TMEM127, TMEM129, TMEM131L, TMEM154, TMEM156, TMEM168, TMEM171, TMEM177, TMEM184C, TMEM201, TMEM209, TMEM238, TMEM263, TMEM266, TMEM273, TMEM59, TMEM63B, TMEM65, TMEM92, TMEM94, TMEM98, TMIGD1, TMPRSS3, TMPRSS4, TMTC1, TNFAIP8, TNFRSF10C, TNFRSF8, TNFRSF9, TNFSF11, TNFSF13B, TNIP3, TNNC2, TOB2, TOE1, TOGARAM2, TOM1L1, TOMM70, TOP6BL, TOX2, TP53I11, TPK1, TPM4, TPRG1L, TRABD2A, TRAF3IP2, TRAF4, TRAF5, TRAM2, TRAPPC6A, TREM1, TREML2, TRERF1, TRIB2, TRIM22, TRIM29, TRIM36, TRIM38, TRIM5, TRIM69, TRIP13, TRPM4, TRPM6, TRPS1, TSC2, TSEN34, TSHR, TSHZ2, TSPAN18, TSPAN5, TSPAN9, TST, TTBK1, TTC19, TTC24, TTC28, TTC38, TTC7A, TTC7B, TTC9, TTN, TTPA, TTYH3, TUBAL3, TUFM, TUSC1, TXK, TXLNB, TXLNG, TXN2, TYSND1, UBASH3A, UBASH3B, UBC, UBE2A, UBE2E2, UBE2K, UBE2L6, UBE2Q1, UBE4A, UBXN1, UBXN4, UCK2, UCKL1, UGDH, UGGT1, UGT1A1, UGT8, ULK4, UNC13D, UNKL, UPF1, UQCC1, UQCRC1, USB1, USF3, USP18, USP19, USP32, USP48, UTRN, UVRAG, VDR, VEGFC, VIL1, VIPR1, VNN1, VNN2, VOPP1, VPS37B, VPS51, VRK2, VSIG1, VSIG10, VSIG2, VSTM2A, VTI1B, VWA1, VWA2, VWF, WARS1, WAS, WASF1, WASL, WDFY2, WDFY4, WDR44, WDR59, WDR81, WDSUB1, WIPF1, WIPF2, WNK2, WNK4, WSCD1, WWC3, XBP1, XDH, XKR9, XRN1, XRRA1, YJU2, YPEL2, YWHAB, ZBP1, ZBTB10, ZBTB25, ZBTB42, ZC3H12A, ZC3H7B, ZDBF2, ZDHHC23, ZDHHC3, ZDHHC7, ZDHHC9, ZEB1, ZFAT, ZG16, ZKSCAN1, ZNF213, ZNF215, ZNF219, ZNF263, ZNF320, ZNF326, ZNF33B, ZNF350, ZNF358, ZNF385D, ZNF521, ZNF546, ZNF57, ZNF592, ZNF613, ZNF618, ZNF629, ZNF684, ZNF696, ZNF701, ZNF703, ZNF704, ZNF738, ZNF768, ZNF784, ZNF804A, ZNF865, ZNF91, ZNRF3, ZSWIM3
